Paper: PMC13720922 (part 2 of 4)
Gene lists read by software from the paper's tables and supplementary files (Rummagene). Names were converted to human gene symbols, whatever the organism studied; row order is not kept.

Column: oc6c00922_si_002.xlsx-TableS7_PGOAlk_NinComp-Gene
Genes (789): AARS1, ABCE1, ABHD14B, ACADM, ACAT2, ACLY, ACOT1, ACOT7, ACSL1, ACSL3, ACSL4, ACSS1, ACTA1, ACTA2, ACTB, ACTBL2, ACTG1, ACTN4, ACTR1A, ACTR1B, ACTR2, ACTR3, ADK, ADRM1, ADSL, ADSS2, AFP, AHCY, AHSA1, AIFM1, AIMP2, AIP, AK2, AKR1A1, AKR1B1, AKR7A2, ALB, ALDH18A1, ALDH5A1, ALDOA, ALDOC, ALYREF, ANP32A, ANP32B, ANXA2, ANXA6, AP1B1, AP1M1, AP2M1, APBB1IP, APEH, APEX1, API5, ARCN1, ARF3, ARHGAP4, ARHGDIB, ARHGEF1, ARPC1B, ARPC2, ARPC4, ARPC5L, ARPP19, ASS1, ATIC, ATP2A3, ATP5F1A, ATP5F1B, ATP5F1C, ATP5PO, ATXN10, ATXN2L, BCR, BLVRB, BPNT1, BTF3, BTK, BUB3, BZW2, CAB39, CAD, CAND1, CAP1, CAPG, CAPZA1, CAPZA2, CAPZB, CARM1, CARS1, CBR1, CCAR2, CCDC124, CCT2, CCT3, CCT4, CCT5, CCT6A, CCT7, CCT8, CD37, CD74, CDC37, CDK1, CDK5, CDV3, CEP41, CFL1, CHD4, CHMP4B, CHMP5, CLIC1, CLIC4, CLTC, CMPK1, CNBP, CNDP2, COMMD10, COPA, COPG1, COPG2, COPS2, COPS3, COPS5, CORO1A, CORO1C, COTL1, CPNE1, CPSF1, CRKL, CRYZ, CS, CSE1L, CSK, CSNK2A1, CTBP1, CTPS1, CYRIB, DARS1, DAZAP1, DBN1, DBNL, DCXR, DDTL, DDX1, DDX19A, DDX21, DDX24, DDX39A, DDX39B, DDX5, DDX6, DEK, DFFA, DHX15, DHX9, DIAPH1, DNAJA1, DNAJC7, DNM2, DNPEP, DNPH1, DOK3, DPP3, DPYSL2, DTYMK, DUT, DYNC1H1, DYNC1LI1, EARS2, ECHS1, EDC3, EDF1, EEF1A1, EEF1A2, EEF1D, EEF1G, EEF2, EFHD2, EFTUD2, EHD1, EIF2A, EIF2B1, EIF2B3, EIF2B5, EIF2S1, EIF3A, EIF3B, EIF3CL, EIF3D, EIF3E, EIF3G, EIF3I, EIF3L, EIF4A1, EIF4A2, EIF4A3, EIF4G1, EIF4H, EIF5A, EIF5B, ELAC2, ELAVL1, ELMO1, ELOB, EML4, ENO1, ENO2, ENO3, EPB41, EPRS1, ERAP1, ERH, ESD, EVL, EXOSC9, EZR, FABP5, FAHD2B, FARSA, FARSB, FASN, FDPS, FEN1, FH, FKBP1A, FKBP1C, FKBP4, FKBP5, FLAD1, FLNA, FNDC3B, FUBP1, FUS, G3BP1, G6PD, GALK1, GANAB, GAPDH, GARS1, GART, GCDH, GCLM, GCN1, GDI2, GET3, GGH, GLRX3, GLUD1, GMPS, GNB1, GNB2, GORASP2, GOT2, GPI, GRAP, GRB2, GRHPR, GSPT1, GSR, GSTK1, GSTO1, GSTP1, GTF2I, H1-4, H2AC4, H2BC12, H3-3A, H3C1, H3C15, H4C1, HADH, HBA2, HCFC1, HCLS1, HIBCH, HINT1, HIPK1, HLA-DRA, HLA-DRB1, HMGB1, HMGB2, HMGB3, HNRNPA1, HNRNPA2B1, HNRNPA3, HNRNPC, HNRNPD, HNRNPDL, HNRNPF, HNRNPH1, HNRNPH3, HNRNPK, HNRNPL, HNRNPM, HNRNPU, HNRNPUL2, HPRT1, HSD17B10, HSD17B12, HSD17B4, HSP90AA1, HSP90AB1, HSP90B1, HSPA14, HSPA4, HSPA5, HSPA8, HSPA9, HSPB1, HSPBP1, HSPD1, HSPE1, HSPH1, HUWE1, IARS1, ICAM3, IDH1, IDH2, IDH3G, IGLL5, IL16, ILF2, ILF3, IMPDH2, INPP5D, IPO5, IPO7, IQGAP1, IQSEC1, IRF2BP2, IRF4, ISYNA1, ITIH2, ITPA, IVD, JPT2, KARS1, KHDRBS1, KHSRP, KIF2C, KIF5B, KPNB1, LACTB2, LAP3, LARS1, LASP1, LCP1, LDHA, LDHB, LEO1, LGALS1, LMNB1, LONP1, LRPPRC, LRRC40, LRRC47, LSM3, LSP1, LTA4H, LYPLA1, MAGOH, MAPRE1, MARCKS, MARS1, MAT2A, MATR3, MBNL1, MCM2, MCM3, MCM4, MCM5, MCM6, MCM7, MDH1, MDH2, MDN1, ME2, MGMT, MIF, MMS19, MPST, MRTO4, MSH2, MSN, MTA2, MTAP, MTHFD1, MTHFD1L, MYCBP2, MYH9, MYL12B, MYL6, MZB1, NAA15, NAA50, NACA, NAMPT, NAP1L1, NAP1L4, NARS1, NASP, NCAPH, NEK9, NFKBIE, NIBAN3, NLN, NME1, NME2, NMT1, NONO, NPEPPS, NPM1, NSFL1C, NT5DC1, NUBP2, NUCLEOLIN, NUDC, NUDCD3, NUDT1, NUDT21, NUDT5, OGDH, OSBP, P4HB, PA2G4, PABPC1, PABPN1, PAICS, PARK7, PARP1, PCBP1, PCBP2, PCK2, PCMT1, PCNA, PDCD4, PDCD5, PDIA3, PDIA6, PDLIM1, PDS5A, PDXK, PDXP, PEBP1, PFAS, PFDN2, PFKL, PFKM, PFKP, PGAM1, PGD, PGK1, PGLS, PGP, PHB1, PHB2, PHGDH, PITPNB, PKM, PLCG2, PLEKHA2, PLG, PLIN3, PMVK, PNP, PNPO, POLD1, POLE3, POTEF, PPA1, PPIA, PPIB, PPIF, PPP1CA, PPP1CB, PPP2R1A, PPP2R2A, PPP5C, PQBP1, PRDX1, PRDX2, PRDX6, PREP, PRKCD, PRKDC, PRMT1, PRPF19, PRPF8, PRPS1, PRPS2, PSMA1, PSMA2, PSMA3, PSMA4, PSMA5, PSMA6, PSMA7, PSMB1, PSMB10, PSMB2, PSMB3, PSMB4, PSMB6, PSMB7, PSMB8, PSMC1, PSMC2, PSMC3, PSMC4, PSMC5, PSMC6, PSMD1, PSMD11, PSMD13, PSMD2, PSMD3, PSMD5, PSMD6, PSMD7, PSME1, PSME2, PSPC1, PTBP1, PTER, PTGES3, PTPN1, PTPN11, PTPN6, PTPN7, PTPRC, PUF60, PUS7, PYCR2, QARS1, QTRT1, RAB11A, RAB1B, RAB3GAP2, RAB5C, RAB7A, RAC2, RACK1, RAD23B, RAE1, RALY, RAN, RANBP1, RANBP2, RANBP3, RARS1, RAVER1, RBBP4, RBM12, RBM14, RBM3, RBMX, RCC1, RCC2, RFC2, RNASEH2C, RNGTT, RNH1, RNPEP, RO60, RPA1, RPA2, RPIA, RPL10, RPL10A, RPL12, RPL13, RPL15, RPL17, RPL18A, RPL19, RPL22, RPL23, RPL23A, RPL24, RPL26, RPL27, RPL27A, RPL3, RPL30, RPL32, RPL38, RPL4, RPL5, RPL7, RPL7A, RPL8, RPL9, RPLP0, RPLP2, RPN1, RPS10, RPS11, RPS12, RPS14, RPS15A, RPS17, RPS18, RPS19, RPS2, RPS20, RPS21, RPS25, RPS26, RPS27A, RPS28, RPS3, RPS3A, RPS5, RPS6KA3, RPS7, RPS8, RPSA, RRM1, RSU1, RTCB, RTRAF, RUVBL1, RUVBL2, S100A4, SAE1, SARNP, SARS1, SART3, SASH3, SCAMP2, SEPHS1, SEPTIN1, SEPTIN2, SEPTIN6, SEPTIN7, SEPTIN9, SERBP1, SF1, SF3A1, SF3B1, SF3B3, SF3B6, SFPQ, SGTA, SH3BGRL3, SH3BP1, SHMT2, SLC25A3, SLC25A5, SLC25A6, SLIRP, SMARCA4, SMARCC1, SMC3, SND1, SNRNP200, SNRNP40, SNRPA, SNRPA1, SNRPD1, SNRPD2, SNRPD3, SNRPE, SNRPN, SNX5, SORD, SPTAN1, SPTBN1, SRI, SRM, SRP14, SRP72, SRP9, SRRM2, SRSF2, SRSF3, SSB, SSBP1, SSRP1, STAT5A, STIP1, STK4, STMN1, STX7, SUGT1, SUMO3, SWAP70, SYK, SYNCRIP, TAGLN2, TARDBP, TARS1, TBCA, TBCB, TBCD, TCEA1, TCERG1, TCL1A, TCOF1, TCP1, THOP1, TIAL1, TIPRL, TKT, TLN1, TMEM109, TMPO, TNPO1, TOMM34, TOMM40, TP53, TPD52L2, TPI1, TPM3, TRAP1, TRIM28, TRIP13, TRMT112, TSN, TSNAX, TSPO, TST, TTC1, TTLL12, TUBA1C, TUBA3C, TUBA4A, TUBB, TUBB1, TUBB3, TUBB4A, TUBB4B, TUBB6, TUBB8, TUBB8B, TUFM, TXNDC5, TXNL1, TXNL4A, TXNRD1, U2AF2, UBA1, UBA2, UBE2D3, UBE2I, UBE2L3, UBE2M, UBE2N, UBE2V1, UBE2V2, UBXN1, UPF1, UQCRC1, UQCRC2, UROD, USO1, USP10, USP14, USP5, USP7, VARS1, VAT1, VCL, VCP, VDAC1, VIM, VPS35, VPS36, VPS4B, WARS1, WAS, WDHD1, WDR1, WDR36, WIPF1, XPO1, XRCC5, XRCC6, YARS1, YBX1, YKT6, YWHAB, YWHAE, YWHAG, YWHAH, YWHAQ, YWHAZ, ZBTB4, ZSWIM4

Column: oc6c00922_si_002.xlsx-TableS8_NinAlk_PGOComp-Gene
Genes (903): AACS, AARS1, AASDHPPT, ABCE1, ABCF1, ABHD11, ABHD14B, ABI1, ABRACL, ABRAXAS2, ACAA1, ACAA2, ACAT2, ACLY, ACO2, ACOT13, ACOT2, ACTA1, ACTB, ACTBL2, ACTG1, ACTG2, ACTN4, ACTR2, ACTR3, ACY3, ADAR, ADSL, ADSS2, AGPS, AHCY, AHSA1, AHSG, AIFM1, AIMP1, AIMP2, AIP, AK2, AKR1A1, AKR1B1, ALDH16A1, ALDH18A1, ALDH5A1, ALDOA, ALDOC, ANP32A, ANP32B, ANXA6, AP1B1, AP1M1, APBB1IP, APEX1, API5, ARCN1, ARF3, ARHGAP1, ARHGAP15, ARHGAP25, ARHGAP4, ARHGDIA, ARHGDIB, ARHGEF2, ARL6IP5, ARL8B, ARPC1B, ARPC2, ARPC4, ARPC5L, ARPP19, ASH2L, ATIC, ATP13A1, ATP1A1, ATP2A3, ATP5F1A, ATP5F1B, ATP5F1C, ATP5MG, ATP5PO, ATP6V1A, ATP6V1B2, ATP6V1G1, ATXN2L, AVL9, BABAM2, BAX, BCAS2, BID, BLVRA, BLVRB, BNIP2, BOLA2, BPNT1, BTF3, BTK, BUB3, BZW2, C8orf33, CAB39, CACYBP, CAD, CALR, CAND1, CAP1, CAPG, CAPN1, CAPZA1, CAPZB, CBR1, CC2D1A, CCAR2, CCDC124, CCDC50, CCT2, CCT3, CCT4, CCT5, CCT6A, CCT7, CCT8, CD37, CD74, CDC37, CDC42, CDC5L, CDK1, CDK13, CDV3, CEP41, CERS2, CFAP298, CFL1, CHCHD3, CHD4, CHLSN, CLPP, CLTC, CLTCL1, CMPK1, CNBP, CNDP2, CNOT1, CNPY2, COMMD5, COPB1, COPG2, CORO1A, CORO7, COTL1, CPNE1, CPSF6, CRKL, CRYZ, CS, CSE1L, CSK, CSNK2A1, CSTF2, CTDP1, CTPS1, CTSD, CYRIB, DAP, DARS1, DBN1, DBNL, DCTD, DCTPP1, DDI2, DDRGK1, DDTL, DDX1, DDX17, DDX19A, DDX21, DDX24, DDX39B, DDX3X, DDX42, DDX5, DDX6, DEK, DFFA, DHX15, DHX9, DLD, DNAJC8, DNM1L, DNPEP, DNPH1, DOK3, DPP3, DPP9, DPYSL2, DR1, DUT, DYNC1H1, DYNC1LI1, EARS2, ECHS1, EDF1, EEF1A1, EEF1D, EEF1E1, EEF1G, EEF2, EFHD2, EFTUD2, EHD1, EIF1, EIF2S1, EIF2S3, EIF3A, EIF3B, EIF3CL, EIF3D, EIF3E, EIF3F, EIF3G, EIF3I, EIF3J, EIF3L, EIF4A2, EIF4B, EIF4E, EIF4G1, EIF4G2, EIF4H, EIF5A, EIF5B, EIF6, ELAC2, ELAVL1, ELF1, ELMO1, ELOB, ELOC, ENO1, ENO3, EPB41, EPRS1, EPS15, EPS8L2, ERAP1, ERH, ERP29, ESD, ESYT1, EVL, EWSR1, EZR, FABP5, FAHD2B, FAM107B, FAM50A, FARSA, FARSB, FASN, FBLN1, FBXO7, FCHSD2, FDPS, FEN1, FH, FKBP1A, FKBP1C, FKBP3, FKBP4, FKBP5, FLAD1, FLII, FLNA, FLNB, FNTA, FOXK1, FRG1, FUBP1, FUS, G3BP1, G6PD, GANAB, GAPDH, GARS1, GART, GC, GCDH, GCN1, GDI2, GEMIN5, GFUS, GLRX3, GMFG, GMPS, GNAI3, GNB1, GNB2, GNPDA1, GORASP2, GOT1, GPI, GPX1, GRB2, GRHPR, GRK2, GSPT2, GSR, GSS, GSTK1, GSTO1, GSTP1, GTF2I, GYG1, H1-4, H2AC20, H2AC4, H2BC12, H3C1, H3C15, H4C1, HARS1, HBA2, HCFC1, HCLS1, HDAC1, HDAC2, HDGF, HDLBP, HEATR5B, HIBCH, HINT1, HKDC1, HLA-DRA, HLA-DRB1, HMGB1, HMGB2, HMGB3, HMOX1, HNRNPA1, HNRNPA2B1, HNRNPA3, HNRNPAB, HNRNPC, HNRNPD, HNRNPF, HNRNPH1, HNRNPH3, HNRNPK, HNRNPL, HNRNPM, HNRNPU, HNRNPUL1, HPRT1, HSD17B4, HSD17B8, HSP90AA1, HSP90AB1, HSP90B1, HSPA1A, HSPA4, HSPA5, HSPA8, HSPA9, HSPB1, HSPBP1, HSPD1, HSPH1, HUWE1, IARS2, ICAM1, IDH1, IDH2, IDH3B, IFI16, IGBP1, IGLL5, IL16, ILF2, ILF3, IMMT, IMPDH2, INPP5D, IPO4, IPO7, IQGAP1, IRF2BP2, ISG15, IST1, IVD, JAGN1, JPT1, JPT2, KARS1, KCNAB2, KHDRBS1, KHSRP, KIF5B, KPNB1, KTI12, LAMTOR3, LAP3, LARP1, LARS1, LASP1, LCP1, LDHA, LDHB, LMNB1, LONP1, LRPPRC, LRRC47, LRRFIP1, LSM3, LSP1, LTA4H, LUC7L2, LYPLA1, LYPLA2, MACROD1, MAD2L1, MAGOH, MAN2B1, MAP2K2, MAP4, MAPK1, MAPRE1, MARCKS, MARCKSL1, MARS1, MAT2A, MATR3, MAVS, MBNL1, MCM2, MCM3, MCM4, MCM5, MCM6, MCM7, MDH1, MDH2, ME2, METTL1, METTL26, MGMT, MMS19, MOB1A, MPST, MRE11, MRTO4, MS4A1, MSH2, MSH6, MSN, MTAP, MTDH, MTHFD1, MTHFD1L, MVD, MYDGF, MYH9, MYL12B, MYL6, MZB1, NAA10, NAA15, NAA50, NACA, NAMPT, NAP1L1, NAP1L4, NARS1, NASP, NECAP2, NEK9, NEURL3, NHERF1, NIBAN3, NIF3L1, NIPSNAP1, NIPSNAP2, NLN, NME2, NMT1, NONO, NPEPPS, NPM1, NPM3, NSF, NSFL1C, NUCLEOLIN, NUDC, NUDCD3, NUDT1, NUDT16, NUDT21, NUDT5, OLA1, OSBP, P4HB, PA2G4, PABPC1, PABPN1, PAFAH1B3, PAICS, PAK2, PAPSS1, PARK7, PARP1, PCBP1, PCBP2, PCMT1, PCNA, PCNP, PDAP1, PDCD4, PDCD5, PDHA1, PDIA3, PDIA4, PDIA6, PDLIM1, PDS5A, PDXK, PDXP, PEBP1, PFAS, PFDN6, PFKL, PFKP, PFN1, PGAM1, PGAM5, PGD, PGK1, PGLS, PGM1, PGP, PHAX, PHB1, PHB2, PHGDH, PIK3C3, PKLR, PKM, PKP3, PLCG2, PLEC, PLEK, PLEKHA2, PLG, PLIN3, PLRG1, PMVK, PNP, PNPO, POLE3, POTEF, PPA1, PPIA, PPIB, PPID, PPIE, PPIF, PPIL1, PPIL3, PPP1CA, PPP1CB, PPP2CB, PPP2R1A, PPP2R2A, PPP5C, PQBP1, PRDX1, PRDX2, PRDX3, PRDX6, PREP, PRKAR2A, PRKDC, PRMT1, PRMT5, PRPF8, PRPS1, PRPS2, PRPSAP2, PRRC1, PRRC2C, PSMA1, PSMA2, PSMA3, PSMA4, PSMA5, PSMA6, PSMA7, PSMB1, PSMB2, PSMB3, PSMB4, PSMB7, PSMC2, PSMC3, PSMC5, PSMC6, PSMD1, PSMD11, PSMD12, PSMD2, PSMD3, PSMD7, PSMD9, PSME1, PSME2, PSME3, PSMF1, PTBP1, PTER, PTPN6, PTPRC, PUF60, PYCR2, QTRT1, RAB11A, RAB21, RAB5C, RAB7A, RAC2, RACK1, RAD23B, RAE1, RALY, RAN, RANBP1, RANBP2, RANBP3, RARS1, RASAL1, RASSF2, RAVER1, RB1, RBBP4, RBBP6, RBM12, RBM14, RBM3, RBM39, RBM8A, RBMX, RCC2, RCSD1, RGS10, RHOA, RNASEH2A, RNASEH2C, RNF169, RNH1, RNPEP, RO60, RPA1, RPA2, RPIA, RPL10, RPL10A, RPL12, RPL13, RPL19, RPL21, RPL22, RPL23, RPL23A, RPL24, RPL27A, RPL3, RPL30, RPL36, RPL38, RPL4, RPL7, RPL7A, RPL8, RPL9, RPLP0, RPS10, RPS11, RPS12, RPS14, RPS18, RPS19, RPS2, RPS21, RPS26, RPS27A, RPS28, RPS3, RPS5, RPS6KA3, RPS7, RPS8, RPSA, RPUSD2, RRM1, RTCB, RTRAF, RUVBL2, S100A4, SAE1, SAR1A, SARNP, SARS1, SART3, SASH3, SCAMP3, SCFD1, SCRIB, SEC22B, SEC23A, SEC23B, SEC31A, SEPHS1, SEPTIN1, SEPTIN2, SEPTIN6, SEPTIN7, SEPTIN9, SERBP1, SERPIND1, SF1, SF3A1, SF3B1, SF3B2, SF3B3, SF3B4, SFPQ, SFXN1, SGTA, SH3BGRL3, SH3BP1, SHKBP1, SHMT2, SLC25A5, SLC25A6, SLC3A2, SLIRP, SMAP2, SMARCC1, SMC1A, SMC3, SND1, SNRNP200, SNRNP40, SNRNP70, SNRPA, SNRPA1, SNRPB2, SNRPD1, SNRPD2, SNRPD3, SNRPE, SNW1, SNX2, SNX6, SORD, SPCS2, SPTAN1, SPTBN1, SRI, SRM, SRP14, SRP54, SRRM2, SRSF1, SRSF3, SSB, SSBP1, SSR4, STIP1, STK10, STK4, STMN1, STX7, SUB1, SUMF2, SUMO1, SUPT4H1, SUPT5H, SWAP70, SYK, SYNCRIP, SYNRG, TAF15, TAF1L, TAGLN2, TALDO1, TARDBP, TARS1, TBCA, TBCB, TBCD, TCEA1, TCL1A, TCOF1, TCP1, TES, TFG, TIGAR, TKFC, TKT, TLE5, TLN1, TMED10, TMEM109, TMPO, TNFAIP8, TNPO3, TOMM40, TP53RK, TPD52L2, TPI1, TPM3, TPR, TRAP1, TRIM28, TRIM72, TRMT112, TSNAX, TSSC4, TST, TTC1, TTLL12, TUBA1C, TUBA3C, TUBA4A, TUBA8, TUBB, TUBB3, TUBB4A, TUBB6, TUBB8B, TUBG1, TUFM, TWF2, TXNDC17, TXNDC5, TXNRD1, UBA1, UBA2, UBAP2L, UBE2D1, UBE2D3, UBE2K, UBE2L3, UBE2M, UBE2N, UBE2S, UBE2V1, UBE2V2, UBFD1, UBL4A, UFC1, UGP2, UPF1, UQCRC1, UROD, USO1, USP10, USP14, USP5, USP7, VAPA, VARS1, VASP, VBP1, VCL, VCP, VDAC1, VIM, VPS36, VPS4B, WARS1, WAS, WASF2, WASHC2A, WASHC5, WBP11, WDR1, WDR81, WIPF1, XPO1, XPO5, XRCC5, XRCC6, XRN2, YARS1, YBX1, YKT6, YWHAB, YWHAE, YWHAG, YWHAH, YWHAQ, YWHAZ, ZC3H15, ZC3H4, ZC3HAV1

Column: oc6c00922_si_002.xlsx-TableS9_NinAlk_LigNinComp-Gene
Genes (1106): AARS1, AASDHPPT, ABCE1, ABHD11, ABRACL, ACAA1, ACACA, ACADVL, ACAT1, ACAT2, ACLY, ACO1, ACO2, ACOT13, ACSS2, ACTA2, ACTBL2, ACTC1, ACTG1, ACTL6A, ACTN1, ACTN4, ACTR2, ACTR3, ACY1, ADAR, ADD1, ADK, ADRM1, ADSL, ADSS2, AGR2, AHCY, AHNAK, AHSA1, AIMP2, AK1, AK2, AK3, AK4, AKR1A1, AKR7A2, ALDH18A1, ALDH1B1, ALDH7A1, ALDOA, ALDOC, ALYREF, ANKRD17, ANKRD28, ANP32A, ANP32B, ANXA1, ANXA11, ANXA2, ANXA3, ANXA4, ANXA5, ANXA7, AP1B1, AP1S1, AP2A1, AP2B1, AP2M1, AP3B1, APEX1, API5, APRT, ARCN1, ARF3, ARF5, ARFIP1, ARHGAP1, ARHGDIA, ARID1A, ARL3, ARPC1B, ARPC2, ARPC4, ARPP19, ARSH, ASNS, ASS1, ATIC, ATOX1, ATP5F1A, ATP5F1B, ATP5IF1, ATP6V1A, ATP6V1B2, ATP6V1D, ATP6V1G1, ATP6V1H, ATXN2L, BAG3, BAG6, BAIAP2, BAX, BCCIP, BCKDHA, BID, BKGD, BLVRA, BLVRB, BOLA2, BPNT1, BTF3, BTF3L4, BUB3, BZW1, BZW2, C19orf33, C1orf116, CAB39, CAB39L, CACYBP, CAD, CALM1, CALR, CALU, CAND1, CAP1, CAPG, CAPN1, CAPN2, CAPNS1, CAPRIN1, CAPZA1, CAPZA2, CAPZB, CARM1, CARS1, CASP3, CAST, CBR1, CCAR2, CCDC117, CCDC124, CCDC6, CCT2, CCT3, CCT4, CCT5, CCT6A, CCT7, CCT8, CD2AP, CDC37, CDC5L, CDK1, CDK2, CDK9, CDKN2AIP, CDV3, CFAP298, CFL1, CHD4, CHMP2A, CIRBP, CLASP1, CLIC1, CLIC4, CLTA, CLTC, CLTCL1, CMBL, CMPK1, CNBP, CNDP2, CNN2, CNN3, CNOT12, CNOT3, CNPY2, COASY, COG3, COG5, COMMD5, COPA, COPB1, COPB2, COPE, COPG1, COPS7A, CORO1A, CORO1B, CORO1C, COX6B1, CPNE1, CRABP2, CRAT, CRKL, CRYL1, CRYZ, CS, CSDE1, CSE1L, CSNK2A1, CSRP1, CSTB, CSTF2, CSTF3, CTBP2, CTNNA1, CTNNB1, CTNND1, CTPS1, CTSD, CTTN, CUL3, CUL5, CYFIP1, CYRIB, DAG1, DAP, DARS1, DBI, DBNL, DCP1A, DCTN1, DCTN2, DCTPP1, DDAH1, DDAH2, DDB1, DDTL, DDX1, DDX17, DDX18, DDX19A, DDX21, DDX39B, DDX3X, DDX42, DDX46, DDX47, DDX5, DDX6, DENR, DFFA, DHFR, DHRS11, DHX15, DHX9, DIABLO, DIAPH1, DLD, DNAAF5, DNAJA2, DNAJB1, DNAJC3, DNAJC8, DNASE2, DNM1L, DNM2, DNPH1, DPYSL2, DSG2, DSTN, DTD1, DTYMK, DUT, DYNC1H1, DYNC1I2, DYNC1LI1, DYNC1LI2, ECHS1, ECI1, ECPAS, EDC4, EDF1, EEF1A1, EEF1A2, EEF1D, EEF1E1, EEF1G, EEF2, EFHD2, EFTUD2, EHD1, EHD2, EHD4, EIF1, EIF2AK2, EIF2S1, EIF2S3B, EIF3A, EIF3B, EIF3CL, EIF3D, EIF3E, EIF3G, EIF3I, EIF3K, EIF3L, EIF4A1, EIF4A2, EIF4A3, EIF4B, EIF4E, EIF4EBP1, EIF4G1, EIF4G2, EIF4H, EIF5, EIF5A, EIF5B, EIF6, EML4, ENAH, ENO1, ENSA, EPB41L1, EPB41L2, EPPK1, EPRS1, EPS8L2, ERH, ERP29, ERP44, ESD, ETF1, EXOC7, EXOSC7, EZR, FAH, FAM120A, FARSA, FASN, FBL, FDPS, FEN1, FH, FKBP1A, FKBP2, FKBP3, FKBP4, FLII, FLNA, FLNB, FRG1, FSCN1, FUBP1, FUS, G3BP1, G3BP2, G6PD, GAA, GALE, GAMT, GANAB, GAPDH, GARS1, GART, GBE1, GCN1, GDI1, GDI2, GFPT1, GFUS, GINS1, GIPC1, GLO1, GLRX3, GMDS, GMFB, GMPS, GNB2, GNL1, GNL3, GNPDA1, GNPDA2, GOLPH3, GOT1, GOT2, GPI, GPS1, GRB2, GREB1L, GRWD1, GSK3A, GSN, GSPT1, GSPT2, GSR, GSS, GSTM3, GSTO1, GSTP1, GTF2F1, GTF2F2, H1-10, H1-4, H2AC20, H2AZ1, H2BC3, H3C1, H4C1, HADHB, HARS1, HCFC1, HDAC1, HDAC2, HDGF, HDHD5, HDLBP, HEBP1, HEXB, HEXIM1, HINT1, HMGB1, HMGB2, HMGB3, HMGCS1, HNRNPA1, HNRNPA2B1, HNRNPA3, HNRNPD, HNRNPDL, HNRNPF, HNRNPH1, HNRNPH2, HNRNPH3, HNRNPK, HNRNPL, HNRNPM, HNRNPU, HNRNPUL1, HP1BP3, HPRT1, HSD17B10, HSP90AA1, HSP90AB1, HSP90B1, HSPA1A, HSPA1L, HSPA2, HSPA4, HSPA4L, HSPA5, HSPA8, HSPA9, HSPB1, HSPD1, HSPE1, HSPH1, HUWE1, HYOU1, HYPK, IAH1, IARS1, IDH1, IDH2, IDH3A, IDH3B, IDI1, IGBP1, IGF2BP2, ILF2, ILF3, IMPDH2, INF2, IPO4, IPO5, IPO7, IQGAP1, IRF2BP2, ISG15, ISOC2, IST1, JPT1, JPT2, JUP, KARS1, KDM5D, KHDRBS1, KHSRP, KIF1C, KIF5B, KLC1, KPNA3, KPNB1, KRT15, KRT18, KRT19, KRT222, KRT3, KRT8, LAD1, LAP3, LARP1, LARP4B, LASP1, LDHA, LDHB, LGALS3, LGALS3BP, LHPP, LIG1, LIMA1, LLGL2, LMNA, LMNB2, LONP1, LPP, LRPAP1, LRPPRC, LRRC40, LRRC47, LRRFIP1, LSM12, LSM3, LTA4H, LUC7L2, LYPLA1, LYPLA2, MAD2L1, MAGOH, MAN2B1, MANF, MAP1S, MAP2K2, MAP4, MAPK1, MAPK3, MAPK8IP3, MAPK9, MAPRE1, MARCKSL1, MARS1, MAT2A, MAT2B, MATR3, MBNL1, MCM3, MCM4, MCM6, MCM7, MCRIP1, MDH1, MDH2, ME2, MED24, METTL1, METTL26, MIF, MISP, MOV10, MPST, MRE11, MTAP, MTHFD1, MTHFD1L, MVD, MYBBP1A, MYDGF, MYH10, MYH14, MYH9, MYL12B, MYL6, MYO1C, MYO1D, MYO6, NAA15, NAA50, NACA, NAE1, NAMPT, NANS, NAP1L1, NAP1L4, NAPRT, NARS1, NASP, NAXE, NCAPD2, NCKAP1, NDRG1, NDUFA2, NEDD1, NELFE, NHERF1, NHLRC2, NIBAN2, NIPSNAP2, NLN, NME1, NME2, NMT1, NOL3, NONO, NOP10, NOP2, NPEPPS, NPLOC4, NPM1, NPM3, NQO1, NSFL1C, NSUN2, NTMT1, NUBP2, NUCLEOLIN, NUDC, NUDCD1, NUDT1, NUDT16, NUDT21, NUDT5, NUMA1, NUP160, NUP214, NXN, OGFR, OLA1, OSBP, P4HB, PA2G4, PABPC1, PABPN1, PAFAH1B2, PAFAH1B3, PAICS, PAK1, PAK2, PAPOLA, PAPSS1, PARK7, PATL1, PAWR, PCBD1, PCBP1, PCBP2, PCK2, PCMT1, PCNA, PCNP, PDAP1, PDCD4, PDCD5, PDCD6IP, PDHA1, PDIA3, PDIA4, PDIA6, PDLIM1, PDLIM5, PDLIM7, PDS5A, PDXK, PEBP1, PFDN1, PFDN4, PFDN6, PFKL, PFKP, PFN1, PGAM1, PGK1, PGLS, PGM1, PGP, PHB1, PHGDH, PHPT1, PKM, PLCB3, PLEC, PLIN3, PLPBP, PLS3, PMPCB, PNN, PNP, PNPO, POLE3, POLR2H, POMP, POTEF, PPA1, PPA2, PPFIBP1, PPIA, PPIB, PPIF, PPIH, PPIL1, PPL, PPME1, PPP1CA, PPP1CB, PPP1R12A, PPP1R13L, PPP1R7, PPP2CB, PPP2R1A, PPP2R2A, PPT1, PQBP1, PRDX1, PRDX2, PRDX3, PRDX4, PRDX5, PRDX6, PRKCSH, PRKDC, PRMT1, PRMT5, PRPF4, PRPF8, PRPS1, PRPS2, PRPSAP1, PRPSAP2, PRRC2C, PSAT1, PSMA1, PSMA2, PSMA3, PSMA5, PSMA6, PSMA7, PSMB1, PSMB2, PSMB3, PSMB4, PSMB5, PSMB6, PSMC1, PSMC2, PSMC3, PSMC4, PSMC5, PSMC6, PSMD1, PSMD11, PSMD12, PSMD13, PSMD2, PSMD3, PSMD5, PSMD6, PSMD7, PSMD8, PSMD9, PSME1, PSME2, PSME3, PSMG1, PSPC1, PSPH, PTBP1, PTER, PTK2, PTMA, PTMS, PTPA, PTPN23, PUF60, PXN, PYCR1, PYM1, QARS1, QNG1, RAB11B, RAB1B, RAB21, RAB7A, RABL6, RAC3, RACK1, RAD23A, RAD23B, RAD50, RAN, RANBP1, RANBP2, RANBP3, RAPH1, RARS1, RAVER1, RBBP7, RBM12, RBM8A, RCC2, RCN1, RFC4, RGS10, RIMOC1, RNASEH2A, RNASEH2C, RNF213, RNH1, RNMT, RNPEP, RO60, RPA1, RPA2, RPL10, RPL10A, RPL11, RPL12, RPL13, RPL13A, RPL15, RPL17, RPL19, RPL21, RPL22, RPL22L1, RPL23, RPL23A, RPL24, RPL26, RPL27, RPL27A, RPL29, RPL3, RPL30, RPL32, RPL36, RPL38, RPL4, RPL5, RPL7, RPL7A, RPL8, RPL9, RPLP0, RPLP2, RPS10, RPS11, RPS13, RPS14, RPS15, RPS15A, RPS16, RPS18, RPS19, RPS2, RPS20, RPS21, RPS23, RPS24, RPS25, RPS26, RPS27A, RPS28, RPS3, RPS3A, RPS4X, RPS5, RPS6, RPS7, RPS8, RPS9, RPSA, RRBP1, RRM1, RRM2, RTCB, RTN4, RTRAF, RUVBL1, RUVBL2, S100A11, S100A13, S100A16, S100A6, SAE1, SAR1A, SAR1B, SARNP, SARS1, SART3, SBDS, SCRIB, SEC16A, SEC22B, SEC23A, SEC23B, SEC24A, SEC24C, SEPTIN11, SEPTIN2, SEPTIN7, SEPTIN8, SEPTIN9, SERBP1, SERF2, SERPINB1, SERPINB9, SERPINH1, SET, SF1, SF3A1, SF3B1, SF3B2, SFN, SFPQ, SGTA, SH3BGRL3, SH3BP1, SH3GLB1, SH3GLB2, SH3PXD2B, SHC1, SHMT2, SHPK, SHTN1, SKP1, SLC12A2, SLC1A5, SLC8A3, SLIRP, SMAP2, SMARCC2, SMC1A, SMC3, SNRNP200, SNRPA, SNRPA1, SNRPB2, SNRPD1, SNRPD2, SNRPE, SNRPF, SNX12, SNX5, SNX6, SOD1, SPAG7, SPAG9, SPR, SPTAN1, SPTBN1, SRI, SRP14, SRP19, SRP72, SRP9, SRRM2, SRRT, SRSF1, SRSF2, SRSF3, SS18, SSB, SSBP1, ST13, STAT1, STIP1, STMN1, STUB1, SUB1, SUGT1, SULT2B1, SUMF2, SUMO1, SUMO3, SWAP70, SYAP1, SYNCRIP, SZRD1, TACC1, TAGLN2, TALDO1, TARDBP, TARS1, TAX1BP3, TBC1D4, TBCA, TBCB, TCEA1, TCERG1, TCOF1, TCP1, TES, TFG, THRAP3, TIA1, TIMCC, TIPRL, TJP1, TJP2, TKFC, TKT, TLN1, TMED10, TMOD3, TMPO, TNPO1, TNS3, TOM1L1, TPD52L2, TPI1, TPM3, TPM4, TPR, TRAP1, TRIM28, TRIP13, TRIR, TRRAP, TRUB1, TSNAX, TSR1, TSSC4, TST, TSTD1, TTC1, TTC19, TTK, TTLL12, TUBA1C, TUBA4A, TUBB, TUBB3, TUBB4A, TUBB4B, TUBB6, TUBB8B, TUBG1, TUFM, TWF1, TWF2, TXLNA, TXNDC17, TXNDC5, TXNL1, TXNRD1, U2AF2, UBA1, UBA2, UBA3, UBAP2, UBAP2L, UBE2C, UBE2D3, UBE2G1, UBE2N, UBE2S, UBE2V1, UBE2V2, UBE3A, UBFD1, UBQLN1, UBQLN2, UBXN1, UBXN7, UCHL3, UFD1, UGDH, UGGT1, UGP2, UMPS, UROD, USO1, USP10, USP14, USP15, USP21, USP39, USP5, USP7, VAMP3, VARS1, VASP, VCL, VCP, VGLL4, VIL1, VIM, VPS16, VPS26A, VPS28, VPS35, VPS36, VPS4B, VPS52, WARS1, WASF2, WASHC2A, WBP11, WDR1, WDR26, XPO1, XPO7, XRCC5, XRCC6, XRN2, YAP1, YARS2, YBX1, YKT6, YTHDF2, YWHAB, YWHAE, YWHAG, YWHAH, YWHAQ, YWHAZ, ZC3H15, ZYX

Column: oc6c00922_si_002.xlsx-TableS9_NinAlk_LigNinComp-Mapped_Genes
Genes (90): ACTA1, ACTB, ACTG2, ACTN1, ACTN2, ANKHD1, AP2B1, ARF1, BTF3, CCT6B, CHCHD2, CLTCL1, CRABP1, CSNK2A3, CTBP1, CTNNA2, CYFIP2, DDT, DDX19B, DDX39A, DDX3Y, DDX5, DDX50, EFTUD2, EIF2S3, EIF3C, EIF4A2, EIF4G3, EIF5AL1, FLNB, FMC1, FUBP3, G3BP2, GDI1, GNB4, H2AZ2, HDAC1, HNRNPA1L2, HNRNPA1L3, HNRNPR, HSP90AB1, HSP90B1, HSPA1B, HSPA2, IDH2, KIF1A, KLC2, KPNA4, KRT12, KRT13, KRT14, KRT15, KRT17, KRT19, KRT75, LDHA, MAGOHB, MYH10, MYH11, MYL12A, NME2, NMT2, PABPC3, PABPC4, PCBP3, PGAM4, PPA2, PPP1R12B, PPP2CA, RAB11A, RAC1, RPL10L, RPL26L1, RPL3L, RPS4Y2, RPSA2, SNRPG, SRSF8, SUMO2, TARS2, TLN2, TPM2, TUBA1B, TUBB4A, TUBB6, TUBG2, UBE2D2, UBE2NL, WASHC2C, YWHAB

Column: oc6c00922_si_002.xlsx-TableS10_PGOAlk_LigNinComp-Gene
Genes (490): AARS1, ABCE1, ACLY, ACSS1, ACTA1, ACTA2, ACTB, ACTBL2, ACTN4, ACTR1A, ACTR2, ACTR3, ADRM1, AHCY, AHSA1, AIMP2, AK1, AK2, AKR1B1, ALDH18A1, ALDH5A1, ALDOA, ANP32A, ANXA6, AP2A2, APEX1, ARF3, ARHGDIB, ARPC1B, ARPC2, ARPC5L, ARPP19, ASS1, ATIC, ATP5F1A, ATP5F1B, ATXN2L, BID, BPNT1, BTF3, BTK, BZW2, CAND1, CAP1, CAPZA1, CAPZA2, CAPZB, CARM1, CBR1, CCDC124, CCT2, CCT3, CCT4, CCT5, CCT6A, CCT7, CCT8, CD37, CDC37, CDV3, CFL1, CLIC1, CLTA, CLTC, CLTCL1, CMPK1, CNDP2, CNPY2, COMMD10, COPG1, COPS4, COPS8, CORO1A, CORO1B, COTL1, CPNE1, CS, CSE1L, CSNK2A1, CTPS1, CYRIB, DBI, DBNL, DDTL, DDX19A, DDX39B, DDX5, DDX6, DHFR, DHX15, DHX9, DLST, DNAJA1, DNAJC7, DNM2, DUT, DYNC1H1, ECHS1, ECPAS, EDF1, EEF1A1, EEF1A2, EEF1D, EEF1G, EEF2, EHD1, EIF2S1, EIF3A, EIF3B, EIF3D, EIF3E, EIF3G, EIF3I, EIF3J, EIF4A1, EIF4A2, EIF4H, EIF5A, EIF5B, ELAVL1, ELOB, EML4, ENO1, ENO2, ENO3, EPRS1, ERAP1, ESD, EVL, EXOSC9, EZR, FABP5, FARSA, FARSB, FASN, FDPS, FEN1, FKBP1A, FKBP3, FKBP4, FLNA, FLNB, FUBP1, G3BP1, G6PD, GANAB, GAPDH, GARS1, GART, GCN1, GLRX3, GMPS, GOT2, GPI, GRHPR, GSPT1, GSR, GSS, GSTO1, GSTP1, GTF2I, H1-4, H2AC4, H2BC12, H3-3A, H4C1, HCLS1, HDLBP, HEBP1, HLA-DRA, HMGB1, HMGB2, HMGB3, HNRNPA1, HNRNPA2B1, HNRNPC, HNRNPF, HNRNPH1, HNRNPK, HNRNPL, HNRNPM, HNRNPU, HPRT1, HSD17B10, HSP90AA1, HSP90AB1, HSP90B1, HSPA1A, HSPA1L, HSPA2, HSPA4, HSPA5, HSPA8, HSPA9, HSPB1, HSPD1, IDH1, IGLL5, IMPDH2, INPP5D, IPO4, IPO5, IPO7, IQGAP1, JPT1, KHDRBS1, KHSRP, KPNB1, KRT12, KRT18, KRT19, KRT8, LARS1, LCP1, LDHA, LDHB, LRPPRC, LRRFIP1, LSM3, LSP1, LYPLA1, LYPLA2, MAP4, MAPK1, MAPRE1, MARS1, MAT2A, MATR3, MCM5, MCM6, MCM7, MDH1, MDH2, ME2, MIF, MSN, MTHFD1, MYBBP1A, MYH14, MYH9, MYL12B, MYL6, MZB1, NAMPT, NAP1L1, NAP1L4, NASP, NDRG1, NHLRC2, NLN, NME1, NME2, NONO, NPEPPS, NPM1, NQO1, NUCLEOLIN, P4HB, PA2G4, PABPC1, PABPN1, PAICS, PARK7, PARP1, PCBP1, PCBP2, PCBP3, PCK2, PCMT1, PCNA, PDCD5, PDIA3, PDIA4, PDIA6, PDLIM1, PDXK, PEBP1, PFAS, PFDN2, PFKL, PFKM, PFKP, PFN1, PGAM1, PGD, PGK1, PHGDH, PITPNB, PKM, PLCG2, PLIN3, PLRG1, PNP, PNPO, POTEF, PPA1, PPIA, PPIB, PPIF, PPP5C, PRDX1, PRDX2, PRDX5, PRDX6, PREP, PRKDC, PRMT1, PRPS1, PSAT1, PSMA1, PSMA3, PSMA4, PSMA5, PSMA6, PSMA7, PSMB1, PSMB2, PSMB3, PSMB4, PSMC1, PSMC2, PSMC3, PSMC5, PSMD11, PSMD13, PSMD2, PSMD3, PSMD7, PSME1, PSME2, PTER, PTPN11, PTPN6, PUF60, PYCR2, PYGB, QARS1, RAB4A, RACK1, RAD23B, RAN, RANBP1, RANBP3, RARS1, RBM12, RCC2, RCN1, RO60, RPA1, RPA2, RPIA, RPL10, RPL10A, RPL12, RPL13, RPL13A, RPL17, RPL18A, RPL19, RPL21, RPL23, RPL24, RPL26, RPL27, RPL27A, RPL3, RPL30, RPL32, RPL4, RPL6, RPL7, RPL7A, RPL8, RPL9, RPLP0, RPLP2, RPS10, RPS11, RPS13, RPS14, RPS15, RPS15A, RPS16, RPS17, RPS18, RPS19, RPS2, RPS20, RPS21, RPS25, RPS26, RPS27A, RPS28, RPS3, RPS3A, RPS4X, RPS6, RPS7, RPS8, RPSA, RRM1, RTRAF, S100A6, SAE1, SARS1, SASH3, SBDS, SEPTIN2, SEPTIN6, SEPTIN9, SERBP1, SERPINH1, SETSIP, SF1, SFPQ, SHMT2, SLC25A4, SLC25A5, SLIRP, SND1, SNRPA, SNRPE, SNX5, SORD, SPR, SPTBN1, SRM, SRP14, SRP54, SRRM2, SSBP1, STIP1, STK4, STMN1, STX7, SWAP70, TAGLN2, TARS1, TCEA1, TCL1A, TCP1, THOP1, TKT, TLN1, TPI1, TPM3, TRAP1, TRIM25, TRIM28, TSNAX, TST, TUBA1C, TUBA3E, TUBA4A, TUBB, TUBB3, TUBB4A, TUBB4B, TUBB6, TUBB8, TUFM, TXNL4A, TXNRD1, U2AF2, UBA1, UBAP2L, UBE2D3, UBE2N, UBE2V1, UBQLN1, UPF1, UROD, USO1, USP14, USP5, VARS1, VCL, VCP, VIM, VPS36, WARS1, WDR1, XRCC5, XRCC6, YBX1, YKT6, YWHAE, YWHAG, YWHAQ, YWHAZ
